Source: Rummagene, which extracts columns of genes from supplementary tables. Genes are given as human symbols even where the study used another organism, and not in the table's order.

Genes (17): RPS13 RPS25 RPS19 RPS5 FAU RPS29 RPS15 RPS21 RPS26 RPS28 RPS16 RPS17 RPS20 RPS18 RPS24 RPS27 RPS23
Column: np5002253_si_001.pdf-0-S3
Caption: np5002253_si_001.pdf

Paper: PMC4073660
